Source: Rummagene, which extracts columns of genes from supplementary tables. Genes are given as human symbols even where the study used another organism, and not in the table's order.

Genes (41): CASP7, DUSP4, FILIP1L, ADAMTS12, GJB3, FHL1, EDN2, FGFR2, DUSP10, HEG1, CDKN1C, DAB2, GLI4, DTX3L, FOSB, CD274, CA12, ATXN1, CFB, IFIH1, DUSP5, DNMBP, HERC5, FAM161B, GPAT3, DYNC2LI1, CPEB3, DNAJB4, ARHGAP39, AHR, FZD5, FRAS1, E2F7, GPSM1, B3GNT5, GPR180, GCH1, HDAC9, ADM, FREM2, CDKL1
Column: ijmsv22p0001s1.pdf-0-Unnamed_1

Genes (48): PLEKHA4, RPS6KA6, TTLL7, SP100, SPP1, IRF9, SMO, NRP1, TMEM86A, MDM4, ZBTB38, NOCT, PLCH1, TRIM34, TRIM6, ZNF557, SHE, SUFU, TRIM45, SLC25A28, PXK, NEIL3, RNF213, RASL11B, PPM1D, TSPAN33, PDZD2, LAMB3, NUB1, TMEM87B, STAT2, NCOA7, STARD4, SOX4, PIK3IP1, PAQR5, SSBP2, MYCL, SLC26A1, TMEM170A, PHACTR2, LDLR, SLC43A2, LIN52, SLC6A6, LYST, SBK1, RAB9B
Column: ijmsv22p0001s1.pdf-1-INPP1

Paper: PMC11659840
